Paper: PMC10243915 (part 17 of 17)
Source: Rummagene, which extracts columns of genes from supplementary tables. Genes are given as human symbols even where the study used another organism, and not in the table's order.

Column: uxad037_suppl_supplementary_table_s1a.pdf-547-TRAF4
Caption: the pSS group compared with the control group, which are shown in Fig. 1A, **Supplementary Table S1**  Click here for additional data file
Genes (22): MRGPRG, RNASE9, CFAP299, ZMYM1, SPTY2D1, CLCF1, LRCH4, DEFB116, ERP29, FIGLA, LRPAP1, ALDH2, MTCL2, KATNAL2, MTMR9, ADAMTS9, UGT1A6, SYPL2, CADM1, PIBF1, CTXN1, CSN1S1

Column: uxad037_suppl_supplementary_table_s1a.pdf-548-SMURF2
Caption: the pSS group compared with the control group, which are shown in Fig. 1A, **Supplementary Table S1**  Click here for additional data file
Genes (25): ZNF318, SRCAP, QRFPR, M6PR, ZC3H14, DPY19L4, GAB2, C5orf22, FAM193A, MAGEA6, RMND5A, OPRK1, IGFBP2, CEP170, HELLS, DNAH9, MST1, LCP1, AP3S1, LHFPL6, KHDC3L, HSD17B11, CCDC54, SLC26A7, AGFG1

Column: uxad037_suppl_supplementary_table_s1a.pdf-549-TOMM34
Caption: the pSS group compared with the control group, which are shown in Fig. 1A, **Supplementary Table S1**  Click here for additional data file
Genes (24): MAGEA9, AGAP4, RNASE6, PHYKPL, KLF6, TIPE1, STPG2, C17orf75, APLN, UTS2R, FOXL1, ARHGAP4, EIF2B4, ADSS1, ZNF432, ADGRG6, MON2, LATS2, CD33, COG5, ANO9, PSORS1C2, ZFAND4, MCMBP

Column: uxad037_suppl_supplementary_table_s1a.pdf-550-LOC642553
Caption: the pSS group compared with the control group, which are shown in Fig. 1A, **Supplementary Table S1**  Click here for additional data file
Genes (23): SRFBP1, ITGB7, SLC2A11, LDLRAD4, GALK1, PRAMEF2, SLC35F3, C19orf73, LIPT1, TIMM8A, ARMC8, SOAT1, CCDC141, KIF21A, PINX1, PIKFYVE, FBXL14, CYSRT1, C9orf50, DYNC1LI2, RTL4, GALNT6, CMPK1

Column: uxad037_suppl_supplementary_table_s1a.pdf-551-HBP1
Caption: the pSS group compared with the control group, which are shown in Fig. 1A, **Supplementary Table S1**  Click here for additional data file
Genes (25): NPRL3, GTPBP1, CEP128, OTP, YWHAB, EME1, PRAMEF13, MAGEF1, CT47A1, SS18L1, GLIPR1L1, APBB1, KRTAP10-4, WDR19, GFI1B, HSD17B4, ZNF143, SELENOT, MAP10, CUX2, AQP2, DHX15, SPOCK3, ATPSCKMT, RPL31

Column: uxad037_suppl_supplementary_table_s1a.pdf-552-FRMD4B
Caption: the pSS group compared with the control group, which are shown in Fig. 1A, **Supplementary Table S1**  Click here for additional data file
Genes (25): PAK1, HHATL, TAF1C, MOSPD2, DNAH12, ZNF280B, KRT84, CRP, TRUB2, SOWAHA, TGFBR1, CALCRL, SMOX, RUVBL1, C19orf47, TSSK3, PCED1B, USP53, AVL9, GYPB, ATF2, LRRC52, KRTAP13-3, UNK, ZNF536

Column: uxad037_suppl_supplementary_table_s1a.pdf-553-RHOBTB2
Caption: the pSS group compared with the control group, which are shown in Fig. 1A, **Supplementary Table S1**  Click here for additional data file
Genes (23): SERPINE1, SLC52A2, EXOC6, RFTN1, ORM2, ITPRIPL1, RACGAP1, WASHC2A, DAZ4, TWF1, COMMD6, MSH3, TAX1BP1, ZNF628, KLHL12, EFNA3, ATP7B, ORC2, WDR47, UGGT2, OR1G1, IL12A, UBXN10

Column: uxad037_suppl_supplementary_table_s1a.pdf-555-LOC644736
Caption: the pSS group compared with the control group, which are shown in Fig. 1A, **Supplementary Table S1**  Click here for additional data file
Genes (22): CFTR, CASK, SESN3, MAP7D2, TCAF2, PPM1D, PTGDR2, SLC16A2, ENPP6, SOS1, GTF2A1L, NLRP3, ZMYM2, POP1, FOXD4L5, OR2T3, SIK3, METAP1, VPS35L, TDG, DKKL1, FAM90A9

Column: uxad037_suppl_supplementary_table_s1a.pdf-557-NRG3
Caption: the pSS group compared with the control group, which are shown in Fig. 1A, **Supplementary Table S1**  Click here for additional data file
Genes (27): ADGRE1, C11orf86, OSBPL5, MRPL20, VPS26A, ATG2A, KCNA7, TRIM15, SURF6, MSRB2, LYZ, ARHGAP21, HIPK1, IHO1, KAZALD1, ZNF212, FAHD1, ZNF382, MTFR1L, PDIA6, FCHO2, RESP18, FIP1L1, C1QTNF2, ACAN, USP20, FZD9

Column: uxad037_suppl_supplementary_table_s1a.pdf-558-OR4F15
Caption: the pSS group compared with the control group, which are shown in Fig. 1A, **Supplementary Table S1**  Click here for additional data file
Genes (21): SIRPD, PLOD1, SH3BP2, MAPK15, ZNF646, PROM1, MGAT2, WDR90, GAL3ST2, ZNF433, ATP6V1H, KLHL20, PRPS1, EXOG, ZNF93, PDAP1, PDCD11, CPNE5, ZC3H15, AKAP19, C1RL

Column: uxad037_suppl_supplementary_table_s1a.pdf-559-C11orf35
Caption: the pSS group compared with the control group, which are shown in Fig. 1A, **Supplementary Table S1**  Click here for additional data file
Genes (26): NPR3, PGRMC2, KANK1, SRRT, PIGW, BFSP1, LAMC1, USP10, ZNF585B, ABO, NUTM2F, B3GAT3, KLRC2, FAM50B, BTAF1, LPIN2, OXTR, ZBED5, OR9K2, KCNAB3, ZFAND2A, MIEF2, PPP1R16A, YARS2, TIPARP, STX10

Column: uxad037_suppl_supplementary_table_s1a.pdf-560-LOC440498
Caption: the pSS group compared with the control group, which are shown in Fig. 1A, **Supplementary Table S1**  Click here for additional data file
Genes (27): KIF13B, RPL17, C1orf54, CCDC86, HS2ST1, TGFB2, SCAND3, FN1, COL22A1, RBMX2, LEPROTL1, EIF6, METTL9, SLC35F5, MYBL1, NDUFS5, ANAPC5, RBM19, HOXA3, SLC2A8, SGCD, S1PR1, ZNF287, TREML4, CGRRF1, GRHL1, CCL26

Column: uxad037_suppl_supplementary_table_s1a.pdf-563-PMS2CL
Caption: the pSS group compared with the control group, which are shown in Fig. 1A, **Supplementary Table S1**  Click here for additional data file
Genes (26): LYRM2, KIFAP3, CGB5, DNAH6, TRIM33, PABPC3, BPIFA1, CAPN9, FAM114A2, CBX8, PRR35, UAP1, TBC1D15, ARL5C, VPS39, SYCP3, NUDT4, CYTH2, WDR70, PCBD2, PLPP1, AGA, GPR15, RPGR, WDR44, OR5AK2

Column: uxad037_suppl_supplementary_table_s1a.pdf-564-HUNK
Caption: the pSS group compared with the control group, which are shown in Fig. 1A, **Supplementary Table S1**  Click here for additional data file
Genes (26): RSAD1, WDFY3, GTF3A, SELENOI, RBPJL, CUZD1, ZPR1, EDN1, GSDMC, FAM3C, CMTM8, UNC13D, CTNNA1, ZNF804A, CTR9, CYP2A7, ARL15, CLHC1, OR2A1, HTR1B, FBXL17, TTK, ANP32A, SLC30A7, CCL20, KRTAP1-5

Column: uxad037_suppl_supplementary_table_s1a.pdf-565-ANKRD1
Caption: the pSS group compared with the control group, which are shown in Fig. 1A, **Supplementary Table S1**  Click here for additional data file
Genes (23): SST, PROCA1, ZNF324B, RALA, POMC, SKIC3, ZNF711, TNFRSF14, BAG4, OC90, SSTR3, TIGD6, PRAMEF15, KLHL24, NAALAD2, ERBB3, SH2D2A, RAB3GAP1, SNRNP35, CLIP3, FGR, IFNGR1, ATP8A1

Column: uxad037_suppl_supplementary_table_s1a.pdf-566-TTC24
Caption: the pSS group compared with the control group, which are shown in Fig. 1A, **Supplementary Table S1**  Click here for additional data file
Genes (24): RPL41, PYGM, LCORL, TFR2, LAMTOR2, SYNJ2, RASGRP1, INPP5E, AFF3, TIPIN, FAM234A, RPS3A, NEK11, MRPS25, FAAH, KIF2C, ENTHD1, DCST1, PLEKHJ1, DDX50, ZFP57, GCKR, OLIG2, PPL

Column: uxad037_suppl_supplementary_table_s1a.pdf-568-LOC647436
Caption: the pSS group compared with the control group, which are shown in Fig. 1A, **Supplementary Table S1**  Click here for additional data file
Genes (28): ARL17A, TMEM191C, MRO, FGF7, PRR15L, KBTBD6, ARG1, ZNF655, TAS2R20, ACO2, SETD9, GUCY2F, OR5K4, C3orf62, NTAN1, MIP, RAD51C, TNIP3, SH2B1, TM7SF2, ATG9A, POTEM, KRT85, GCLM, TMEM138, PHOSPHO2, ARHGAP6, ENSA

Column: uxad037_suppl_supplementary_table_s1a.pdf-569-CEP97
Caption: the pSS group compared with the control group, which are shown in Fig. 1A, **Supplementary Table S1**  Click here for additional data file
Genes (25): AADACL4, UNC93A, ANOS1, TMEM14A, ZNF24, SGPP2, CC2D1A, PLCH2, KLF5, CAPZA2, TRAM1, TRMT5, C1D, DDX4, LZTFL1, CCDC18, IFTAP, SLC45A2, ERRFI1, TMEM70, LGI1, PREB, ZBTB8A, FEZF1, UGT8

Column: uxad037_suppl_supplementary_table_s1a.pdf-570-ELA2A
Caption: the pSS group compared with the control group, which are shown in Fig. 1A, **Supplementary Table S1**  Click here for additional data file
Genes (27): AP1S3, MYL6, SHARPIN, HOXD13, UQCR10, FOXN2, DYNC1LI1, HOOK3, SNX25, SNN, PEX26, SHANK3, NAGPA, NDUFS3, GPR27, PTPN18, CSDC2, VCF2, HARBI1, AWAT2, FBXO31, CLINT1, TIMP1, MTRR, PRR20C, SULT1A4, ADGRL3

Column: uxad037_suppl_supplementary_table_s1a.pdf-571-CCDC6
Caption: the pSS group compared with the control group, which are shown in Fig. 1A, **Supplementary Table S1**  Click here for additional data file
Genes (24): NEU2, BPTF, UPF2, ESPL1, SH3YL1, ST6GALNAC4, ADAMTS4, CDC42BPB, AZU1, SEC61B, CCDC15, SYF2, LPXN, ATL1, KCNJ2, RIC8A, PCP2, WDR7, GPNMB, GPR35, ABHD17A, FAM110A, INCENP, ZNF114

Column: uxad037_suppl_supplementary_table_s1a.pdf-572-PPARBP
Caption: the pSS group compared with the control group, which are shown in Fig. 1A, **Supplementary Table S1**  Click here for additional data file
Genes (26): OR2T33, POLM, GNA15, DPF3, EDA2R, KIF5B, TMEM86A, HYAL3, ZXDB, RRM1, AGTR2, HOXA1, CTNNBL1, PISD, CRACDL, TMEM229B, TAPBP, SUGP2, ZNF45, ITGA8, UGT1A10, TSPAN15, PFKM, SH2D1A, OIT3, MC2R

Column: uxad037_suppl_supplementary_table_s1a.pdf-573-WDR78
Caption: the pSS group compared with the control group, which are shown in Fig. 1A, **Supplementary Table S1**  Click here for additional data file
Genes (29): MRPS12, PHACTR2, DGKG, DCAF12L2, C1orf159, SLC4A5, BLTP3B, FCRL6, RNF39, SLC39A10, ODAPH, IFFO1, ARID1B, SAMHD1, EARS2, NR2F2, LDHD, BBS9, TRAPPC2L, OTULIN, DUSP11, HBG1, METTL26, DMPK, ZNF423, NLRC4, GPR137C, RUNX1T1, PAGE2B

Column: uxad037_suppl_supplementary_table_s1a.pdf-574-ALDH1A3
Caption: the pSS group compared with the control group, which are shown in Fig. 1A, **Supplementary Table S1**  Click here for additional data file
Genes (22): BSPH1, ZNF75A, POLR1D, EFNA2, PLXNB1, ERCC8, CCDC134, SPTSSB, AHNAK2, IL2, GTF2I, UBE2R2, AS3MT, PPDPF, IPCEF1, PURB, VNN2, TIMM9, TMEM106B, WDR25, USP51, PLIN4

Column: uxad037_suppl_supplementary_table_s1a.pdf-575-SULT1A3
Caption: the pSS group compared with the control group, which are shown in Fig. 1A, **Supplementary Table S1**  Click here for additional data file
Genes (29): LRIT2, ADH1C, CMTM2, SUGP1, DPYSL5, ZBTB41, KIAA0586, MLLT10, CAPN1, SLC6A1, KCP, KRT83, MSC, CCDC177, RNF212, LIG4, NIT2, JAGN1, MLST8, SLC19A2, CRTC2, CLEC2D, CD84, DENND1C, RPS26, TPGS2, CYP4F12, PGGT1B, OR7C2

Column: uxad037_suppl_supplementary_table_s1a.pdf-576-YWHAQ
Caption: the pSS group compared with the control group, which are shown in Fig. 1A, **Supplementary Table S1**  Click here for additional data file
Genes (22): ANKRD40, VPS33B, COLEC11, TMEM164, CCNC, ADH5, HM13, CHCHD1, NSD1, GPR25, TERB1, SPO11, RIOX2, SMARCAD1, COG6, PCDHA2, PRR12, CRELD1, LVRN, TTC17, H2AP, TMTC4

Column: uxad037_suppl_supplementary_table_s1a.pdf-577-B3GALT3
Caption: the pSS group compared with the control group, which are shown in Fig. 1A, **Supplementary Table S1**  Click here for additional data file
Genes (26): NNT, NCAPD2, EBF2, NDUFA6, ZBTB7B, ACTN2, TTN, DMBX1, NDUFA8, MLLT3, KDSR, TAGAP, CRYGB, ZNF420, SLC17A9, FBXL16, GATA1, CENPO, PNMA6A, ELOVL6, AMOTL1, RIC1, SERPINA1, PPIL2, CEP104, ACAP2

Column: uxad037_suppl_supplementary_table_s1a.pdf-579-RCHY1
Caption: the pSS group compared with the control group, which are shown in Fig. 1A, **Supplementary Table S1**  Click here for additional data file
Genes (21): TSPY1, LY86, FZD6, OR9I1, PSMD4, URB1, HOOK2, GPR179, ST8SIA3, GLYAT, COX14, TPP2, HK2, CCND3, PLSCR3, DOCK10, FCRLB, SELPLG, ARHGAP31, SCRN2, SERPINB6

Column: uxad037_suppl_supplementary_table_s1a.pdf-580-PCDHA11
Caption: the pSS group compared with the control group, which are shown in Fig. 1A, **Supplementary Table S1**  Click here for additional data file
Genes (21): NOP16, NR2F1, OR8B12, CXCR3, NECAB3, PKN3, POGLUT1, GATA6, DYNLRB1, ARL13A, LRRC37A2, USP5, RNPEPL1, LRRC7, ZFP42, TMEM186, ZFP36L1, BEND7, TRPM4, APPL1, EXOC6B

Column: uxad037_suppl_supplementary_table_s1a.pdf-582-OR13C3
Caption: the pSS group compared with the control group, which are shown in Fig. 1A, **Supplementary Table S1**  Click here for additional data file
Genes (25): HCRT, EFCAB12, TSC22D1, HTR2A, BRSK2, USP44, PDE4DIP, CNTROB, MUC19, PLK2, ARFGEF2, CES3, UGGT1, SCEL, EIF3E, ZNF605, UNC45A, RRP7A, GBGT1, TAS2R46, KLHL7, SOAT2, ITGA9, RNF19B, C9orf78

Column: uxad037_suppl_supplementary_table_s1a.pdf-583-ZNF442
Caption: the pSS group compared with the control group, which are shown in Fig. 1A, **Supplementary Table S1**  Click here for additional data file
Genes (23): CALHM3, GPR151, TBPL1, CCNK, ZDHHC14, IRAG2, PIGA, GDNF, LMTK1, CENPE, STARD4, ZNF43, SGSM1, UBL7, SAXO5, MYF6, TRAM2, EPCAM, KCNQ4, CFAP221, OR4X1, PSCA, RRP1

Column: uxad037_suppl_supplementary_table_s1a.pdf-584-H2AFB3
Caption: the pSS group compared with the control group, which are shown in Fig. 1A, **Supplementary Table S1**  Click here for additional data file
Genes (24): CEP85, FCRL2, COX6B2, ERLIN1, PSRC1, MYO1E, ZFYVE27, GJB6, ZMAT5, ITPA, MIX23, NDFIP2, CYB5B, PTAR1, SPTLC3, DNAH6, SOHLH1, HES6, SCML4, ADCY5, FBH1, PALM2AKAP2, ABCB6, NOS2

Column: uxad037_suppl_supplementary_table_s1a.pdf-585-RNU6-1
Caption: the pSS group compared with the control group, which are shown in Fig. 1A, **Supplementary Table S1**  Click here for additional data file
Genes (23): WNT5B, IL1B, ILK, SRI, SLC6A5, INHBC, GK2, CCDC27, LUZP4, TPRA1, NINL, GNG3, ZNF267, RHBDD3, FPR1, RELT, ALS2, ASAH2, C10orf67, OPLAH, SLC9B1, MRS2, CBFA2T2

Column: uxad037_suppl_supplementary_table_s1a.pdf-587-LOC401218
Caption: the pSS group compared with the control group, which are shown in Fig. 1A, **Supplementary Table S1**  Click here for additional data file
Genes (27): CDC42EP3, RPP38, SLC18B1, PGRMC1, ISOC2, HSD3B7, TLCD1, ZZZ3, ARHGEF12, CRNKL1, PRRC2C, DSTYK, SMARCB1, RFNG, SNX5, RIPOR1, TLR10, TMEM151B, MAPDA, TNIP1, NAV1, CISD2, SNX1, NCDN, S100A11, SCGB3A1, TMEM71

Column: uxad037_suppl_supplementary_table_s1a.pdf-588-SPRR2D
Caption: the pSS group compared with the control group, which are shown in Fig. 1A, **Supplementary Table S1**  Click here for additional data file
Genes (21): C19orf67, TMEM145, ZNF516, FBXW7, LHPP, ZNF398, SERAC1, COL20A1, COL14A1, UMOD, SLC25A32, HNRNPR, NAT14, APCDD1, TMC8, ACKR1, SLIT2, LRRC4, LTF, TRMT13, OLFML2A

Column: uxad037_suppl_supplementary_table_s1a.pdf-589-ATP5G3
Caption: the pSS group compared with the control group, which are shown in Fig. 1A, **Supplementary Table S1**  Click here for additional data file
Genes (21): CSDE1, UBXN2B, MAPK11, LRP11, MUL1, MAP1A, DNTTIP1, CKAP4, RBMY1A1, SELENOK, NALCN, FNDC5, RCE1, ANKRD13A, TTC21B, RAN, ISCA1, ITGBL1, PIDD1, DEFA3, SMIM8

Column: uxad037_suppl_supplementary_table_s1a.pdf-590-SCARNA27
Caption: the pSS group compared with the control group, which are shown in Fig. 1A, **Supplementary Table S1**  Click here for additional data file
Genes (28): OR8H1, NDUFAF4, FSTL4, DNAH3, ZNF347, NSMCE3, POT1, PICK1, NTF4, CHPF2, SLC45A1, GABRR1, LGI3, DCAF4, TMPRSS15, NEK4, MXRA7, IQCC, POC5, H3C2, DNAJC7, HCAR3, GSTA1, VTA1, TMEM245, DIDO1, LAMA1, PRKAB1

Column: uxad037_suppl_supplementary_table_s1a.pdf-591-C16orf50
Caption: the pSS group compared with the control group, which are shown in Fig. 1A, **Supplementary Table S1**  Click here for additional data file
Genes (28): RAB6B, NDUFS7, FZR1, OXGR1, PNRC2, ASB17, GATC, ZNF493, OR4F21, CSNK1G2, TRAPPC6B, PBX1, IRS1, RNF170, KDM5D, DGKQ, SYN1, SDC3, CDK7, HERC4, BIRC6, PHLPP1, CEP162, PITPNM1, CEP170B, DEFA1B, SCAI, RIMOC1

Column: uxad037_suppl_supplementary_table_s1a.pdf-592-LOC100133086
Caption: the pSS group compared with the control group, which are shown in Fig. 1A, **Supplementary Table S1**  Click here for additional data file
Genes (22): ARMC5, SFRP2, ZKSCAN7, DEFB106B, CLN5, TAF5, ESD, PRDM7, FAM170A, C1QTNF7, DPPA4, PIP4K2B, ST6GALNAC1, TEKT3, ZNF502, OGG1, TBC1D3E, YPEL5, ZNF576, DESI2, CCND1, MCM2

Column: uxad037_suppl_supplementary_table_s1a.pdf-593-LOC652389
Caption: the pSS group compared with the control group, which are shown in Fig. 1A, **Supplementary Table S1**  Click here for additional data file
Genes (25): PGLS, PDGFC, PSMD8, ZNF862, AKAP11, ASPSCR1, STUM, IFRD1, SUPT3H, GALNT2, CTSG, VCF1, GABARAP, CATSPERQ, P4HA1, PCDHA12, METAP1D, CCR6, TWSG1, ARHGAP33, KLHL34, TNFSF15, RAD18, DCP2, ST7L

Column: uxad037_suppl_supplementary_table_s1a.pdf-595-C7orf16
Caption: the pSS group compared with the control group, which are shown in Fig. 1A, **Supplementary Table S1**  Click here for additional data file
Genes (24): CDC16, GAS2, OR7G2, EPG5, LSMEM1, ENTREP2, REEP5, PHLDB2, LMLN, AP4S1, HCRTR1, TMEM14B, TRIM52, C14orf39, VCX3A, YIPF7, HEXA, WNK3, MEGF9, ERI2, DAOA, GPSM2, PDE11A, ZNF177

Column: uxad037_suppl_supplementary_table_s1a.pdf-596-ZDHHC23
Caption: the pSS group compared with the control group, which are shown in Fig. 1A, **Supplementary Table S1**  Click here for additional data file
Genes (22): KRT80, H2BC3, PLD3, KCNJ16, FAM221A, EZR, EMC4, MOB4, HEATR5A, ACER1, CACNG2, RASGEF1B, FOXL2, AURKAIP1, CGA, SPCS2, TPI1, HCN4, FAR2, HACD3, NUDT17, EPOR

Column: uxad037_suppl_supplementary_table_s1a.pdf-597-ZC3H7A
Caption: the pSS group compared with the control group, which are shown in Fig. 1A, **Supplementary Table S1**  Click here for additional data file
Genes (26): LRRC8E, RHOD, HOGA1, LYVE1, CRTC3, ENO3, TIMM21, OR4K14, OVCH2, PPP4R3B, OR5A2, PRY, BMAL2, ADAM17, ATP10D, ZFAND6, SNX31, RIPOR3, HSPA8, RBKS, TMEM236, SGTA, IL20, DNAJC18, ZNF627, CDK8

Column: uxad037_suppl_supplementary_table_s1a.pdf-598-MAPK10
Caption: the pSS group compared with the control group, which are shown in Fig. 1A, **Supplementary Table S1**  Click here for additional data file
Genes (24): YEATS4, PHOSPHO1, MKRN2, PDCL3, RNGTT, PTPRA, ARL4D, LTB, FHL3, DOCK6, HLA-DQB1, EBI3, NRBF2, RPL10L, PNO1, HES1, MAPK7, GALNS, PABIR3, CHST12, STXBP2, PMF1, SLC22A11, TOM1

Column: uxad037_suppl_supplementary_table_s1a.pdf-599-RAB31
Caption: the pSS group compared with the control group, which are shown in Fig. 1A, **Supplementary Table S1**  Click here for additional data file
Genes (23): MYH10, GIMAP4, SERPINC1, ZDHHC13, DCK, HMHB1, GCNT3, PLEKHG1, TONSL, PELO, ACVR1B, MTG2, OR2A14, RSPH3, DYDC2, MBNL1, FGFBP1, CLDN11, NPTN, EXOSC4, NTRK2, NARS2, ATXN7L1

Column: uxad037_suppl_supplementary_table_s1a.pdf-600-PLEKHA8
Caption: the pSS group compared with the control group, which are shown in Fig. 1A, **Supplementary Table S1**  Click here for additional data file
Genes (26): CD52, DMTN, ATP13A4, ATF7, SETBP1, AFF4, POTED, ZBTB2, TUBB2A, PCTP, ANKRD26, RADIL, ZNF641, KIAA0825, KIF27, JAM2, OSR1, PTTG2, KHDC3L, TFPT, RB1CC1, AJM1, SEPHS2, PRRT2, POGLUT3, PPEF1

Column: uxad037_suppl_supplementary_table_s1a.pdf-603-HSDL1
Caption: the pSS group compared with the control group, which are shown in Fig. 1A, **Supplementary Table S1**  Click here for additional data file
Genes (21): GPR31, TMEM258, CBY2, EPX, TDRKH, ADAMTS6, TGFBRAP1, OSGIN2, H1-7, MYCBP, DBNL, FAT1, SAV1, PRDM6, ZNRD2, SLC23A3, MRPL38, CSE1L, PPHLN1, PROK1, MYO10

Column: uxad037_suppl_supplementary_table_s1a.pdf-604-LOC442232
Caption: the pSS group compared with the control group, which are shown in Fig. 1A, **Supplementary Table S1**  Click here for additional data file
Genes (22): FUCA1, FAM110B, CNOT6L, OR1N1, KAT7, ZNF230, CD302, B3GALT6, TMEM175, AGFG1, PHKA2, KIF1C, WWTR1, ITGB4, RFT1, SYCE1, AGL, PDE6C, AMZ2, CNKSR2, RNF144A, SLC26A3

Column: uxad037_suppl_supplementary_table_s1a.pdf-605-LOC728504
Caption: the pSS group compared with the control group, which are shown in Fig. 1A, **Supplementary Table S1**  Click here for additional data file
Genes (23): TMC4, AKAP7, ZNHIT6, PPP6R2, ENAH, RANGAP1, PMEL, PDCD4, SPHKAP, PDLIM7, SNX30, OR5AS1, OR2T11, NEUROD2, C19orf25, MNDA, BICD2, ILF2, GEM, NME2, ATF6B, SERPINE3, MARK1

Column: uxad037_suppl_supplementary_table_s1a.pdf-606-LOC647363
Caption: the pSS group compared with the control group, which are shown in Fig. 1A, **Supplementary Table S1**  Click here for additional data file
Genes (21): ZNF37A, CDO1, GJD2, FREM3, AAK1, ZNF71, MED11, TJP2, NBEAL1, ABCA10, DPYS, PRSS33, OR10A7, PCSK1, CCSER2, ERMP1, TP53INP1, RARG, PATE3, MADD, LUZP2

Column: uxad037_suppl_supplementary_table_s1a.pdf-607-AMBN
Caption: the pSS group compared with the control group, which are shown in Fig. 1A, **Supplementary Table S1**  Click here for additional data file
Genes (26): GRK3, OLIG1, ACAP2, RPL36AL, DNAJC17, FAM25G, ICAM2, TSGA10, ABCB4, SLC35F6, NUP50, WDR26, CHD5, CCNI2, GJA1, CLIC2, EIF3C, YLPM1, RNFT1, RPL21, NPY5R, DLEU7, NINJ1, SLC1A2, KPRP, LLPH

Column: uxad037_suppl_supplementary_table_s1a.pdf-610-LOC644951
Caption: the pSS group compared with the control group, which are shown in Fig. 1A, **Supplementary Table S1**  Click here for additional data file
Genes (21): OR1L8, BANK1, EXTL2, SLC22A14, SLC39A3, GPRASP1, CLPX, SART1, KRT40, TIMM8B, FABP9, OBI1, UBE2U, CYBC1, PLXND1, BMX, TMEM170A, MYO5B, TTC4, RNF34, UGT1A9

Column: uxad037_suppl_supplementary_table_s1a.pdf-611-GALNT3
Caption: the pSS group compared with the control group, which are shown in Fig. 1A, **Supplementary Table S1**  Click here for additional data file
Genes (25): DCTN5, PRRC1, TOX3, TMEM87B, CADM2, ZNF771, SLC39A13, ART4, CHPF, PRR4, SMCO1, ERICH1, SEPTIN4, DRD1, PHF5A, AGAP6, CFAP47, SLC9A5, SULT2B1, ALDH1B1, FAM9A, AGGF1, DENND10, MXD1, GOLGA6B

Column: uxad037_suppl_supplementary_table_s1a.pdf-613-LOC392196
Caption: the pSS group compared with the control group, which are shown in Fig. 1A, **Supplementary Table S1**  Click here for additional data file
Genes (29): POLD1, LCNL1, TNFRSF6B, ERBB4, PAQR3, RCVRN, NACC1, ASB10, STARD7, BDP1, A3GALT2, TMEM218, WDR4, JMJD1C, GNG8, SP2, PAK5, PIK3C2G, ZNF33A, PSEN2, TRIM75, ZNF140, MFN1, KCTD11, ANKRD30A, OCRL, ERICH3, SGCB, SLC40A1

Column: uxad037_suppl_supplementary_table_s1a.pdf-614-C1orf55
Caption: the pSS group compared with the control group, which are shown in Fig. 1A, **Supplementary Table S1**  Click here for additional data file
Genes (24): HOXB6, SRRM5, TSPAN2, IFNA1, ST13, CKMT2, MRM2, PES1, RNF112, PAIP2, FLRT3, CRYGD, SLC43A1, SP8, OR4N4, CEACAM21, LPIN1, CR1, PNPLA2, EPC1, RMND5B, MECOM, MAF, RET

Column: uxad037_suppl_supplementary_table_s1a.pdf-615-USP35
Caption: the pSS group compared with the control group, which are shown in Fig. 1A, **Supplementary Table S1**  Click here for additional data file
Genes (25): RINT1, TMEM160, TLN1, KLHL2, LPGAT1, POU4F2, ZNF214, APLP2, TMSB15A, ESM1, RAP1GAP2, MAP2, EYS, RCCD1, SERINC4, GPR180, CLIP2, NLGN4Y, BCAM, HENMT1, PTEN, TSKS, H2BC18, DUSP22, IGFBP7

Column: uxad037_suppl_supplementary_table_s1a.pdf-617-TNRC4
Caption: the pSS group compared with the control group, which are shown in Fig. 1A, **Supplementary Table S1**  Click here for additional data file
Genes (27): FAM78B, SLC9A1, SNX21, MAD2L2, MAL2, TMEM53, DOHH, CWF19L1, KREMEN1, ZNF22, PPAN-P2RY11, BRWD1, FAM13C, HBG2, TCIRG1, OR4A47, MPP7, GMFB, GPX1, INSIG2, CELF5, KRT77, ELAC1, STMN1, CD207, CYSLTR2, ATP6V1F

Column: uxad037_suppl_supplementary_table_s1a.pdf-618-PLCB2
Caption: the pSS group compared with the control group, which are shown in Fig. 1A, **Supplementary Table S1**  Click here for additional data file
Genes (22): PGAM5, PCNX4, DUS4L, SOHLH2, BLTP2, ITPRID1, ARL1, UQCC3, FKBP1A, HEATR4, RLN2, KCNK7, TMEM222, LRRC36, HRK, NDUFV1, GCFC2, CRELD2, SEC14L3, OPRM1, BTBD8, CRAT

Column: uxad037_suppl_supplementary_table_s1a.pdf-619-LOC613206
Caption: the pSS group compared with the control group, which are shown in Fig. 1A, **Supplementary Table S1**  Click here for additional data file
Genes (27): ZNF345, SCN2B, HSD17B3, PRAMEF5, YPEL2, MZT2B, PDIK1L, ACOX3, NTHL1, AMY1A, THBS3, PCBP3, TAAR1, SPATS1, PPP1R8, ESYT3, LRP3, DUOXA1, NUDT21, TRABD, SPDL1, IQSEC2, ALOX15, CYP2C9, MINAR1, AFTPH, NPHS1

Column: uxad037_suppl_supplementary_table_s1a.pdf-620-NRBP2
Caption: the pSS group compared with the control group, which are shown in Fig. 1A, **Supplementary Table S1**  Click here for additional data file
Genes (23): MAP4K4, MRPL52, PSMB6, PGLYRP4, TEKT4, ALG3, ZNF652, LINS1, KRR1, H3C12, DNASE1L2, RPTN, ATP2C2, FOXD4L4, CFC1, OR2A5, MAP3K14, XAB2, RNF152, UPP2, LEFTY1, MBTPS2, OTUD3

Column: uxad037_suppl_supplementary_table_s1a.pdf-621-LOC645620
Caption: the pSS group compared with the control group, which are shown in Fig. 1A, **Supplementary Table S1**  Click here for additional data file
Genes (22): FYB2, LDHC, MYLK4, PICALM, OR1L4, ABLIM3, IPO9, TEKT1, AMACR, ZDHHC4, ABHD8, TOB2, MRPS15, TNFSF11, BUD31, SCAND1, EEF2KMT, HTR1D, ZSCAN10, SLC4A2, PPCDC, DYRK1A

Column: uxad037_suppl_supplementary_table_s1a.pdf-622-TUBB4Q
Caption: the pSS group compared with the control group, which are shown in Fig. 1A, **Supplementary Table S1**  Click here for additional data file
Genes (23): KEL, CLN3, PIK3R6, EEF1E1, MMS22L, QSER1, TTC6, VPS25, MRPS11, AGER, STEAP4, FNDC4, HS3ST4, YWHAZ, S100A9, SH2D5, TOP3A, IL11, ABCG5, SPACA4, MNMIP1, IAPP, CEBPE

Column: uxad037_suppl_supplementary_table_s1a.pdf-623-LOC130678
Caption: the pSS group compared with the control group, which are shown in Fig. 1A, **Supplementary Table S1**  Click here for additional data file
Genes (21): TXLNA, KCNC1, GALNT9, NFAM1, PPP1R42, CPA1, SLC31A1, CYB5A, CFAP126, OR3A3, NSMCE2, NDUFAF6, PCMTD1, PTCHD1, GPC6, APH1B, CUL3, CD164L2, EVA1B, PIK3R4, RFPL4A
